Paper: PMC10899210 (part 9 of 25)
Source: Rummagene, which extracts columns of genes from supplementary tables. Genes are given as human symbols even where the study used another organism, and not in the table's order.

Column: 41537_2024_439_MOESM2_ESM.xlsx-Supplementary_Data_File_S8-Unnamed_442
Genes (33): AGPAT1, ALCAM, APOC2, BORCS8, CABP1, CABYR, CALCOCO2, CTNND2, CXCR4, DNER, GATA1, JHY, KCNK3, KLF16, KMO, LAMB1, LHFPL6, MORF4L2, MOXD1, MTX3, NMU, PDE2A, PNMA8A, PSAT1, SELENOM, SF3B6, SMIM11, ST3GAL4, SVOP, TERF2IP, THAP12, TRAPPC12, YES1

Column: 41537_2024_439_MOESM2_ESM.xlsx-Supplementary_Data_File_S8-Unnamed_443
Genes (25): ADCY6, ADGRB1, ASGR1, AUNIP, BCL11A, CAMK1G, CAND2, DAZAP2, FGFR2, INPP5J, LGI4, PPP2CA, RING1, RPS4Y1, SEMA3B, SLC4A3, SOX10, SPANXN3, SPP1, STMN4, TCEAL5, THUMPD1, TIGAR, TMEM158, WNT7B

Column: 41537_2024_439_MOESM2_ESM.xlsx-Supplementary_Data_File_S8-Unnamed_444
Genes (24): ABTB3, ACSL4, ADGRF5, BCL11B, BEX5, CLEC2L, CORO2B, EXOSC2, GATB, HIBADH, ITPKA, JAG2, NHERF1, PAQR3, PLPBP, PRKACB, PTPRS, PUM3, RIMS3, SPART, SPIDR, TAFA5, TBPL1, TIMP3

Column: 41537_2024_439_MOESM2_ESM.xlsx-Supplementary_Data_File_S8-Unnamed_445
Genes (26): ACTN2, BCAS1, BCAT1, C1orf56, C2orf72, CIPC, CISD2, DCC, DEPTOR, DNER, HBA1, IL6ST, MCRIP1, MECOM, MTERF4, MXD1, MYO5B, NAPB, NEFM, NID1, S100A6, SBK1, SLC25A4, SOX21, STXBP6, TENM4

Column: 41537_2024_439_MOESM2_ESM.xlsx-Supplementary_Data_File_S8-Unnamed_446
Genes (28): ADGRA3, AKAP13, BAIAP3, BCR, C2orf72, CAAP1, CDK5R1, CRAMP1, CTBP1, DLGAP3, FAS, FNDC5, GALNT17, GAMT, GLCCI1, GOLGA7B, GPR37, LACC1, MSRB3, MTERF3, PLS3, RALB, RASGRF1, SERP2, STAC2, SUMO3, TAC3, TRIM13

Column: 41537_2024_439_MOESM2_ESM.xlsx-Supplementary_Data_File_S8-Unnamed_447
Genes (31): AGO2, ARHGEF10L, ATCAY, CNTFR, CRMP1, ECE2, ENPP5, EPCAM, EPHA2, ESS2, FANCA, FKBP1B, GATM, HDAC4, IRAG1, KIAA1549, LDB3, LRCH2, LRRC46, MCRIP1, MLLT11, PEG10, PLAAT1, PSMC2, PTPA, PTPN21, SORT1, SRCIN1, TEF, UBXN7, ZSWIM9

Column: 41537_2024_439_MOESM2_ESM.xlsx-Supplementary_Data_File_S8-Unnamed_448
Genes (29): ADGRA2, AFAP1L2, C1QL1, CELF4, EDNRB, EIF5, GREM2, GRIP1, HS6ST2, JADE1, KAT2B, KCNJ4, NALF2, NAV1, OXCT1, PHLDB1, PNMA8B, POP1, RASGRP4, RMP64, SELENOK, SLC1A6, SLC71A1, SPINT2, STAG3, UBXN10, UNC5B, WASF3, YAE1

Column: 41537_2024_439_MOESM2_ESM.xlsx-Supplementary_Data_File_S8-Unnamed_449
Genes (30): ABHD8, AFAP1, AGPAT1, ARHGEF4, CACNG3, CCDC92, CLDN5, CXCR4, CYP26A1, DDX1, EPAS1, GLI3, ITPRID2, KRT17, MCRIP2, NDC1, NHERF2, PDE9A, PLPP6, PNMA8A, RAX, RBM28, RMP64, SFXN5, SNORC, SPOCK1, STAG3, SVOP, SYT7, TUBB6

Column: 41537_2024_439_MOESM2_ESM.xlsx-Supplementary_Data_File_S8-Unnamed_450
Genes (30): AGO3, CASK, CCDC71L, CD1B, CPNE6, DND1, FAXDC2, GRM3, HEPACAM, IGIP, LACTB2, LIFR, MAGEH1, NAP1L2, NDUFAF5, NRCAM, OSBP2, PAMR1, PDE1B, PLPP3, PNCK, PRODH, RAB11FIP4, SELENOK, SNCA, SNUPN, TMEM35A, TWIST1, XPNPEP3, ZC3H15

Column: 41537_2024_439_MOESM2_ESM.xlsx-Supplementary_Data_File_S8-Unnamed_451
Genes (27): ACO1, ADGRB1, ANTXR1, ARHGAP39, BCAT1, C2orf72, CELF5, CTIF, ECHDC2, FOXL2, GABRE, ID2, IGIP, IMP4, INKA2, LIFR, MAPK4, MCRIP1, NCAM1, NEK7, NHERF2, PPFIA3, PPID, RTL10, SKIL, TMEM132A, TMEM268

Column: 41537_2024_439_MOESM2_ESM.xlsx-Supplementary_Data_File_S8-Unnamed_452
Genes (30): AFAP1L2, CDC16, CHD1L, CHRNE, CLSPN, CRIP2, CRMP1, CXCL14, DMTN, EMSY, FKBP5, GAMT, GOLM2, GPATCH11, HPCAL4, IGF2BP3, KRTAP12-4, NXPE3, PPP1R11, PSMD7, PTPN1, PVALB, RAB11FIP4, RDH11, SDE2, SLC39A3, SPIDR, SPTBN4, TMEM240, TMEM94

Column: 41537_2024_439_MOESM2_ESM.xlsx-Supplementary_Data_File_S8-Unnamed_453
Genes (31): BGN, BRSK2, CAND2, CHRNE, CYP46A1, DSTN, FZR1, HLA-C, IRF2, KIF14, LLGL2, LNP1, LPCAT4, NAXE, PANX2, PCNX4, PEG10, PROM1, RMDN3, SLC39A4, SOX10, SPOCK1, SYNPO, SYT5, TMEM178A, TMEM213, TRAPPC12, TRPM2, USP9Y, VGF, ZNF423

Column: 41537_2024_439_MOESM2_ESM.xlsx-Supplementary_Data_File_S8-Unnamed_454
Genes (30): AADAT, BICRAL, BRSK1, CACNB3, CD3E, CENPS-CORT, DUSP8, EIF4E, ESRRA, FAAP20, FGF11, GJB6, HLA-DRB1, KCNAB1, LPAR6, NAA38, NFE2L2, NUP58, NXPE3, PANX2, PCDHB10, SALL2, SERPINF1, SLAIN2, SLC18A2, SLC7A5, TMEM132A, TRAPPC11, TRIM2, ZAP70

Column: 41537_2024_439_MOESM2_ESM.xlsx-Supplementary_Data_File_S8-Unnamed_455
Genes (25): AGPS, ARL6IP5, CDKL2, CEP85L, CHCHD2, CTNNA2, DLGAP3, DUSP8, GPR137B, GPRIN2, HOPX, ITK, LINGO1, LSR, PGM1, PLCD3, PODXL2, RAB40B, REC8, SFXN5, ST8SIA4, TMEM178A, TMEM185A, TNS2, WASHC3

Column: 41537_2024_439_MOESM2_ESM.xlsx-Supplementary_Data_File_S8-Unnamed_457
Genes (25): AMIGO3, ANAPC15, C1orf56, CELF4, CFL1, CNTD1, DENND1B, DNAJB14, DPYSL5, EDC4, EDNRB, EMC2, FAAP20, GRIA2, ICAM5, IQCB1, NLRP1, POMK, PPP1R14A, PRKACB, RGL2, RPS4Y1, SEMA3E, SH3KBP1, SMOX

Column: 41537_2024_439_MOESM2_ESM.xlsx-Supplementary_Data_File_S8-Unnamed_458
Genes (29): AGPAT1, BCAS4, CCDC92, CPLANE2, CPLX4, FBLL1, FGF2, FGL2, GAS7, GLYATL1, GON7, GPATCH11, INPPL1, LGI1, MAGI1, MAP7, MAPT, NEXMIF, NKX2-2, PCGF6, PPFIA3, PRCC, PYCR3, RNF11, RPH3A, SASH1, SLC25A4, TRIM40, VGF

Column: 41537_2024_439_MOESM2_ESM.xlsx-Supplementary_Data_File_S8-Unnamed_459
Genes (29): BORCS8, CACNB2, CASKIN1, CDH2, CDK5R2, CDPF1, CNTNAP1, FDX2, GLCCI1, GLI2, HSD11B1L, INTS13, JUP, KNDC1, L2HGDH, MAP6D1, MLLT1, MPP3, MTERF4, NPM2, NUDT6, OPALIN, PCDH7, RNF14, SELENOK, SLC44A5, SPRY2, TEX30, TLCD5

Column: 41537_2024_439_MOESM2_ESM.xlsx-Supplementary_Data_File_S8-Unnamed_460
Genes (31): APMAP, ARHGAP33, CDK5R2, CLDN5, CRABP2, CRYZ, DNAJC6, EPHB6, FAXDC2, FDX2, GPRASP1, GRK3, ID3, KDM5D, LAMC1, LIMS2, MAPK11, MLLT1, NELFA, NTN4, PPP1R2, PRDX6, RPS4Y1, RTL10, SCAMP5, SCG3, SPOCK3, TCEAL6, TNFRSF6B, TUNAR, ZNF865

Column: 41537_2024_439_MOESM2_ESM.xlsx-Supplementary_Data_File_S8-Unnamed_461
Genes (28): ANP32D, ARHGAP20, B3GAT1, C2orf72, CACNA1C, CAP2, CD276, COLGALT2, CORO2B, CTAG2, DDAH1, DDR1, ERBIN, IRS1, NRSN1, OSER1, PIK3R2, PTPRD, RFLNB, SCARA3, SRI, TEF, TMEM120B, TPM2, TSNAX, TSPAN5, UBE2L3, ZSWIM9

Column: 41537_2024_439_MOESM2_ESM.xlsx-Supplementary_Data_File_S8-Unnamed_463
Genes (27): ALDH4A1, ALDH7A1, ANGPTL4, C10orf95, CCDC177, DNMT3B, FSCN3, GNG12, GUF1, H1-2, IGIP, IGSF21, KCTD17, LASP1, MAPK11, MYRF, PER3, RBFOX3, SAV1, SCN2B, SELENOP, SLA2, SLF2, SOX9, SYBU, TEN1, ZFP28

Column: 41537_2024_439_MOESM2_ESM.xlsx-Supplementary_Data_File_S8-Unnamed_464
Genes (33): ADAM22, BORCS8, C2orf72, CLEC16A, CTNNA2, DDAH2, DUSP26, EEF1G, ELFN1, GLUL, GSTA3, HEPACAM, KIFBP, KLK7, LACTB, LIPE, LLGL1, LRP3, MFAP2, NAPEPLD, NEXMIF, NSF, PTPN22, PTPN5, SCARA3, SDCBP2, SERPINE2, SH2B2, SLC6A17, SOX15, STIL, TRPC1, TSPAN14

Column: 41537_2024_439_MOESM2_ESM.xlsx-Supplementary_Data_File_S8-Unnamed_465
Genes (26): ABHD17A, ALDH6A1, CAPS, CTNNA2, DOCK11, EIF5B, ERO1A, KCNN1, LCN15, LPA, MAPK8IP2, MTERF3, NAPEPLD, NATD1, NDN, PHACTR3, PTGIS, RAB12, RASAL1, RDH11, RNF157, RPH3A, SPOCK1, TMCC2, TVP23C-CDRT4, VSTM2B

Column: 41537_2024_439_MOESM2_ESM.xlsx-Supplementary_Data_File_S8-Unnamed_466
Genes (29): AP3S1, APLN, CLIP2, CNTN1, DNAJB5, EGLN2, EPHA3, ERCC6L, FOXP2, HADHB, MAP2, MYH14, MYO6, NCAN, NCKIPSD, NDN, NOL7, NXPE3, PALM, PRSS23, RAI2, RDH11, RHOBTB2, RMDN1, SEZ6L2, ST3GAL5, TRAM1L1, TSPAN15, UBASH3B

Column: 41537_2024_439_MOESM2_ESM.xlsx-Supplementary_Data_File_S8-Unnamed_467
Genes (27): ARHGAP33, ARHGEF10L, ATN1, C1orf216, CARNS1, CLPSL1, DMXL1, ERBB4, FBXO41, GPR37, KRT19, MAL, NAXE, NELFA, NRARP, PDE9A, PLXNA3, PODXL2, PRPF39, RIMS4, SDC4, TFPT, TGFB2, TPM3, TRIB3, TRIM33, ZNF385A

Column: 41537_2024_439_MOESM2_ESM.xlsx-Supplementary_Data_File_S8-Unnamed_468
Genes (29): ABL1, BOD1L1, CARMIL2, CDK5RAP2, CFAP36, CRLF1, CYP46A1, EMILIN3, FA2H, FDX2, GABBR2, HOPX, HR, HSPA12A, IGF2BP3, INKA2, KCNH2, LDLRAD4, MAPK8IP2, METRN, MVB12A, NECAP1, RHOA, RTL8A, SDR16C5, SELENBP1, SOX15, UNC13A, VTI1B

Column: 41537_2024_439_MOESM2_ESM.xlsx-Supplementary_Data_File_S8-Unnamed_469
Genes (25): AGPAT1, APLNR, APOE, C2orf72, CDKL2, CHRM1, DLGAP5, DLL1, FBXO32, GNPTAB, HLA-E, IL17D, KCNA2, KIF3C, LMTK3, MED10, PYGM, RAB35, S100A16, SGCE, SLC27A5, TAFA5, TM4SF19, TMEM132A, TMEM178A

Column: 41537_2024_439_MOESM2_ESM.xlsx-Supplementary_Data_File_S8-Unnamed_470
Genes (31): CBS, CCNI, CEP170B, CLASP2, COL6A1, EPB41L1, ERAP2, ERO1A, FBLN5, GATAD2A, GRIP1, HSPB6, INKA2, KCNH2, MORN4, NECAB1, OMG, OPALIN, PIK3CD, PPP1R3C, RIDA, RMP64, SLC25A22, SPRY4, SYT1, TGM2, TSPAN2, UHRF1, UQCC3, VSTM2B, ZBTB14

Column: 41537_2024_439_MOESM2_ESM.xlsx-Supplementary_Data_File_S8-Unnamed_471
Genes (25): C1orf115, CAMK1D, CLK2, COBL, COLEC12, ECSCR, FIS1, FLNA, GPATCH11, GPR37L1, H1-10, HTRA1, KCTD11, LSR, NGRN, NTM, NXPE3, PNMT, RALB, RIDA, SFXN5, SNPH, TAC3, TMEM17, TRANK1

Column: 41537_2024_439_MOESM2_ESM.xlsx-Supplementary_Data_File_S8-Unnamed_472
Genes (35): AMIGO3, BAG2, BEX1, BOK, BTBD8, C1orf56, CACNB2, CERS1, CIPC, CNTN1, CPNE6, DCLK2, DVL2, FSCN3, HACD3, HSD17B1, ITGA7, KIF23, LIMCH1, MTERF3, NLRP5, PARD6G, PRKACA, PRODH, PTPRN, RARRES2, SEMA3F, SNTA1, SOX15, STAG3, TEF, TMEM94, TMUB1, YPEL4, ZSWIM5

Column: 41537_2024_439_MOESM2_ESM.xlsx-Supplementary_Data_File_S8-Unnamed_473
Genes (29): ATOSA, C19orf53, CAVIN2, CDK5R2, CENPI, CYRIA, DDX19B, DUSP14, GPALPP1, KCNG1, LHX2, LNP1, MAML1, NKX6-2, OLFML3, P3H3, PCNX3, PHGDH, PKN2, PNMA8A, PRRT4, PSD2, RHOT1, RTKN, SFXN5, TM2D3, TMEM132A, WASHC3, ZMYND10

Column: 41537_2024_439_MOESM2_ESM.xlsx-Supplementary_Data_File_S8-Unnamed_474
Genes (26): ANKRD36, ASCC2, ATOSB, BORCS8, C2orf72, CCDC92, CRABP1, DEF6, DRD2, ETNK2, FABP3, ITM2C, LEF1, MRNIP, NUPR1, PFKFB1, RAB5C, RMP64, RNF5, SDCBP2, TMEM132A, TMEM240, TRAPPC12, UCHL1, VWA5B2, VXN

Column: 41537_2024_439_MOESM2_ESM.xlsx-Supplementary_Data_File_S8-Unnamed_475
Genes (30): ABCB6, ARHGDIG, ATOSB, AUNIP, C1QL1, CAVIN2, CEP250, CHI3L2, DCLK2, DHRS3, EML1, FBXW8, JAG2, LGALS3, MAL, MYO6, NCKAP1, NECTIN3, NRSN1, OLFM1, RAMP2, RPS4Y1, SOX2, SPATC1L, STXBP6, TAF9, TICRR, TMOD2, TSPOAP1, USP2

Column: 41537_2024_439_MOESM2_ESM.xlsx-Supplementary_Data_File_S8-Unnamed_476
Genes (24): AMIGO3, AUNIP, BATF2, C1QTNF4, CAMK1G, CRMP1, FGF13, FOXO3B, MAL, MINDY3, NR2F1, NUDT12, PHF21A, PSMD11, PXDC1, RCAN2, SAT1, SERF1A, SHC2, SHROOM1, SLC6A17, SYT5, VDAC3, WFDC2

Column: 41537_2024_439_MOESM2_ESM.xlsx-Supplementary_Data_File_S8-Unnamed_477
Genes (24): ABAT, ADORA2B, BGN, CCDC92, CSPG5, FAM90A15, FOXO6, FRMD3, GPATCH11, IGIP, NAPEPLD, NINL, PDZRN3, PEDS1, POLR2G, POMK, PPL, RIMS4, SIX3, SMARCD3, TCEAL8, TGM2, TMEM151A, U2AF2

Column: 41537_2024_439_MOESM2_ESM.xlsx-Supplementary_Data_File_S8-Unnamed_478
Genes (29): ABCA3, AXL, BABAM2, BMPR1A, CEP170B, COL4A6, COX14, CSPG5, DCAF7, GJB6, IRGM, ITIH1, JAKMIP1, LIMK2, NDRG4, OLIG2, P3H4, PCDHB14, PEDS1-UBE2V1, PHLDA3, S100A9, SERINC4, SH2B2, SLC6A8, SPINT2, SPON2, SPP1, SRGN, UQCC3

Column: 41537_2024_439_MOESM2_ESM.xlsx-Supplementary_Data_File_S8-Unnamed_479
Genes (24): AMY2B, ANK2, APC2, AUNIP, CDH5, CHST1, CSNK2B, FAM170B, FBLN1, GRN, IQSEC1, LARP6, LIFR, NDUFS7, NXPE3, PRKACB, RDH11, S1PR1, SMOX, TCEAL9, TLCD5, TMOD2, UBE2V1, ZNF157

Column: 41537_2024_439_MOESM2_ESM.xlsx-Supplementary_Data_File_S8-Unnamed_480
Genes (29): APBA2, APTX, CENPH, DDIT3, EHMT2, FAM181B, FAM222A, GARIN3, GSKIP, HYPK, LIMS2, MAN2B1, MRNIP, NOG, PEG3, PLEKHO2, PRKG1, PYM1, RAB6B, SAMHD1, SEMA3B, SHISA4, SLC25A4, SNPH, TDRP, THSD4, TMEM144, TMOD2, UNC13A

Column: 41537_2024_439_MOESM2_ESM.xlsx-Supplementary_Data_File_S8-Unnamed_481
Genes (27): AK5, CAP2, CCDC92, CDIPT, CGNL1, CNOT1, CNTFR, COL9A3, COPS5, CPNE7, DPYSL5, HEG1, KCTD5, KITLG, LHFPL6, LINGO1, MEOX2, MTERF4, MXD1, NHERF1, PADI2, PDE6A, RND2, RPP25, TF, TMEM132A, TSPAN18

Column: 41537_2024_439_MOESM2_ESM.xlsx-Supplementary_Data_File_S8-Unnamed_482
Genes (26): ABHD17A, ADPRHL1, ALDH7A1, ARHGEF26, C1orf115, CC2D2B, CHI3L1, EFNA2, ELOVL7, EME2, FDX2, HAUS6, HEPACAM, HSD17B6, HSF1, LMTK1, MRPL46, MT1G, NWD2, PANX2, PAX5, SCARA3, SEC61A1, SELENOT, SERPINI1, WASHC3

Column: 41537_2024_439_MOESM2_ESM.xlsx-Supplementary_Data_File_S8-Unnamed_483
Genes (27): ACD, ADGRL1, AGPAT1, ARHGEF10L, CACUL1, CNIH2, CYP4X1, DUSP8, ERBIN, GALNT15, GDAP1, GNAL, HNRNPCL1, ICE1, ID3, IFI16, PCDH15, PLPP6, POFUT1, PPARA, RGS1, RMDN3, SLC12A5, SNUPN, TTYH2, UBALD1, VCY

Column: 41537_2024_439_MOESM2_ESM.xlsx-Supplementary_Data_File_S8-Unnamed_484
Genes (27): ACAD11, ADCY6, ADORA2A, ASGR2, AVPI1, CALB2, DNER, EHMT2, GPR162, GREM2, HDGF, KCNJ12, KCTD2, KPNA1, MED27, MLF1, NDUFAF8, NELL2, NYAP1, RIMS3, RTN4IP1, SELENOK, SH3PXD2B, SPART, TMA16, ZIC5, ZNF667

Column: 41537_2024_439_MOESM2_ESM.xlsx-Supplementary_Data_File_S8-Unnamed_485
Genes (28): ALDH1A1, ARHGEF4, BDH2, CFAP20, CHKB, DAXX, DBNDD1, DHRS3, ENPP6, FABP7, FAM229B, FST, GGT5, HELLS, MCM5, MED7, NLGN2, NUAK2, PDIA2, PRRT1, RXRB, SLC25A15, SPATC1L, TEN1, TMEM17, TMEM259, TMEM47, ZFP28

Column: 41537_2024_439_MOESM2_ESM.xlsx-Supplementary_Data_File_S8-Unnamed_486
Genes (28): ACTG1, ADPRM, ANK1, ATIC, ATOSB, C2orf72, CAMK2N2, CARNS1, CASQ1, FAH, GOLT1B, GSTT1, LGI3, MAST1, MAX, MFSD2A, MYRF, NEFM, PAX8, PGBD5, PLAT, RAB26, RAB8A, SEZ6L2, SLC35F2, SNCA, SORBS2, STAG3

Column: 41537_2024_439_MOESM2_ESM.xlsx-Supplementary_Data_File_S8-Unnamed_487
Genes (32): AIRIM, AMIGO3, APLNR, C1orf56, CD44, CGNL1, DLGAP3, ERBIN, GAD2, GPALPP1, H2BC12, H3-5, HACD3, HES6, ITPKA, KLF12, MAGI1, MAOB, MYCN, NID1, PDIA4, PRODH, RAC3, RHPN1, RSPH9, SACK1D, SDC2, SHTN1, SIAH1, SYT5, TMEM158, WFS1

Column: 41537_2024_439_MOESM2_ESM.xlsx-Supplementary_Data_File_S8-Unnamed_488
Genes (33): ACTR10, ADORA2B, ALDH4A1, ASRGL1, ATG7, CDCA8, CDS1, CEMP1, CENPV, CEP128, DLGAP3, ECSCR, EDNRB, ERBB2, GSTT1, GTF2I, HHATL, ID4, IMMT, KCNJ9, NAPRT, NDUFS7, NES, OCA2, PANX2, PDGFRB, PLSCR1, RFLNB, SLC44A5, SLC6A1, STMN4, UQCC5, WFS1

Column: 41537_2024_439_MOESM2_ESM.xlsx-Supplementary_Data_File_S8-Unnamed_489
Genes (29): ADORA2B, AMIGO3, AP2A2, ATOSB, CLSTN3, CMSS1, CPNE7, FBN3, GRIP1, HERC5, IGIP, KBTBD11, LYNX1, MAFG, MID1, PIK3R2, PLEKHH1, PRXL2A, PSMD2, PTPRU, PUDP, RALB, RFLNA, RHPN1, RPL14, SELENOS, SHC2, SLC2A3, SYTL1

Column: 41537_2024_439_MOESM2_ESM.xlsx-Supplementary_Data_File_S8-Unnamed_490
Genes (30): BORCS6, CACNB2, CLASP2, CMSS1, CNTRL, CNTROB, CSNK2A2, ERBIN, ESCO2, HENMT1, IGFBP3, ITPKA, KCNF1, KIFC1, MAFF, MAGEH1, MT1M, PCDHB14, PDGFRL, PEX5L, PLK4, PON2, PPM1G, RTN4R, SCG2, SH3GL3, SLC7A5, TIMP4, TMEM44, TRAM1L1

Column: 41537_2024_439_MOESM2_ESM.xlsx-Supplementary_Data_File_S8-Unnamed_492
Genes (32): AMY2B, BCAT1, BEX5, CCDC136, CEBPD, CFAP73, CIAO1, CLMP, CSAD, DEPP1, DPYSL5, DXO, EGFL8, FILIP1L, HPS3, IQSEC3, LFNG, MT1F, NACAD, NASP, NF2, NLRP1, OSBPL6, PEA15, PPFIA3, PPP1R11, RAB26, RDH11, RGS11, SPRY4, TMEM151A, TVP23C-CDRT4

Column: 41537_2024_439_MOESM2_ESM.xlsx-Supplementary_Data_File_S8-Unnamed_493
Genes (26): AKR1C1, BAMBI, CALB2, CGRRF1, CST6, DNAJC6, ECD, EHD3, EHMT2, EPAS1, FMNL1, MINDY1, MT1G, PKNOX2, PNN, SELENOT, SLC18B1, SLC2A1, SORCS1, SPART, STAG3, TOB1, TPM3, TUB, UBE2E2, WWP1

Column: 41537_2024_439_MOESM2_ESM.xlsx-Supplementary_Data_File_S8-Unnamed_494
Genes (28): ABHD17A, ACOT7, C1orf56, C3orf18, CCND1, DDX20, DYNC1I1, GAL3ST1, GALNT9, GJA1, MAPT, MCM7, MEAK7, NLRP1, NME5, NPNT, NQO1, PEG10, PPP2R2A, PRAG1, RPTOR, SHROOM2, SLC12A2, SLC6A8, SMOC1, SYNE4, TDRP, TSPAN15

Column: 41537_2024_439_MOESM2_ESM.xlsx-Supplementary_Data_File_S8-Unnamed_495
Genes (24): ADGRA2, B4GALNT1, BAZ1A, CAMSAP3, CMYA5, DNAJC10, DNAJC6, EFNB2, EMC3, ID2, IFI27, KCNJ11, NCAM1, NDUFS7, NR2F1, NRCAM, PIR, PTPA, RGS14, RND1, SH3GL2, SORD, TLE1, TPM3

Column: 41537_2024_439_MOESM2_ESM.xlsx-Supplementary_Data_File_S8-Unnamed_496
Genes (28): APBA2, APC, BARHL2, CABLES1, CDK6, CLMP, CSPG5, CXCL14, EMX2, ERO1A, FKBP1B, FNDC4, FOXG1, GABBR1, GJB5, GORAB, HRH3, NBN, NCBP3, PTPN5, RPS4Y1, SMARCC1, SPATC1L, TEKTIP1, THSD7A, TKTL1, TPD52L1, ZCCHC12

Column: 41537_2024_439_MOESM2_ESM.xlsx-Supplementary_Data_File_S8-Unnamed_497
Genes (31): ACTR10, ADGRG1, BOD1L1, CALY, CBS, CIBAR1, CIPC, CMKLR1, CRLF1, FGFR2, GSK3B, HDAC1, KCNAB1, KCNMB4, KRR1, LSM2, MAOA, MED16, PGBD5, PLGRKT, PRKCG, PTK7, RAI14, RAMACL, RHPN1, SEZ6L, SNAP91, TMEM178A, VPS51, YPEL4, ZSWIM9

Column: 41537_2024_439_MOESM2_ESM.xlsx-Supplementary_Data_File_S8-Unnamed_498
Genes (30): ACSBG1, ARNT2, CC2D2A, CCNDBP1, DHRS3, DNER, FAM171B, FAT1, FSD1, GAD1, GDAP1, IGDCC4, KCNJ12, LGI4, LNP1, LRP4, MCUR1, MID1IP1, NDN, NEURL1, OTUB2, PALLD, RING1, SFRP1, SMAD1, SNX2, THSD7A, TM4SF1, TMEM54, UBE2QL1

Column: 41537_2024_439_MOESM2_ESM.xlsx-Supplementary_Data_File_S8-Unnamed_499
Genes (29): ADGRG1, ARL17A, ATXN3, B3GAT1, CACNB1, CAMK2N1, CCDC92, CD4, CSF1R, EPB41L5, EVI2A, EYA2, FXYD4, H2BC12, HENMT1, PACSIN3, PDGFRL, PFKFB4, PKIA, RASL11B, RBX1, SRGN, ST3GAL4, SUZ12, THAP12, THSD7A, TYRO3, VGF, WNT7B

Column: 41537_2024_439_MOESM2_ESM.xlsx-Supplementary_Data_File_S8-Unnamed_501
Genes (33): AAMDC, ADORA2A, AMY2B, CBL, CDC7, CERS4, CNTFR, COL25A1, DIRAS2, ECHDC2, EFHD1, ESS2, GAMT, GPR37, GSTO2, GSTZ1, KCTD2, MRPS30, MXD1, NATD1, NEXMIF, PBX2, PEG3, PLG, PYGO1, SALL2, SELENOP, SLC25A22, SOWAHA, STX2, UBC, ZNF135, ZNF883

Column: 41537_2024_439_MOESM2_ESM.xlsx-Supplementary_Data_File_S8-Unnamed_502
Genes (30): ACTL6B, ADAP1, ADGRL2, CABLES1, CAMKK1, CLDN15, CNRIP1, COL4A5, DUSP8, GINS4, GPR39, H2BC12, MFSD12, MID1, NCKIPSD, NPM2, PAAF1, PPM1A, PRAG1, PTHLH, PTPN12, PYGO1, SCG3, SHROOM2, SLC2A1, SPIDR, SRGAP1, SYN2, TMEFF1, VAV1

Column: 41537_2024_439_MOESM2_ESM.xlsx-Supplementary_Data_File_S8-Unnamed_503
Genes (36): ABLIM3, ACTB, ADGRA2, AHSP, ATCAY, BCR, BLOC1S4, BMERB1, C17orf100, C1orf56, CAP2, CDS1, COL5A3, CPNE7, CTNNA2, EDRF1, FAM78B, GGT5, HBG1, HSPA1B, JADE3, KBTBD11, NAALADL1, NHERF2, PBX2, PCP4, PLCG1, PLXNB1, PPIF, PRELID3A, PRL, PTGR1, RB1CC1, RBFOX2, RGS11, SMIM45

Column: 41537_2024_439_MOESM2_ESM.xlsx-Supplementary_Data_File_S8-Unnamed_504
Genes (29): ACD, ACTR10, ADGRG1, ALDH1A3, ATF6, CCDC181, CELF4, CFAP36, CTNNBL1, EFHD1, EGFL8, FDX2, GINS2, GJC1, HID1, KCTD7, KPNB1, LGI4, LMO3, MYO5B, NDUFAF8, PAIP2B, PCNX4, PRLR, REEP5, RHOV, S100A9, SPR, VSTM2B

Column: 41537_2024_439_MOESM2_ESM.xlsx-Supplementary_Data_File_S8-Unnamed_505
Genes (32): ADGRA2, BRAF, CACUL1, CAV1, CKAP4, CLU, CPA3, DCLK2, DGAT1, EBLN1, EEIG1, ELN, ERBB4, FBXO7, GPR137B, GRIA2, HHATL, HYPK, JPH3, LPL, MCF2L2, PRSS12, PRSS3, RHOV, SCN1B, SLC25A4, SNCAIP, SPINT2, TNR, TYK2, VAT1L, VMA22

Column: 41537_2024_439_MOESM2_ESM.xlsx-Supplementary_Data_File_S8-Unnamed_506
Genes (34): AADAT, ADGRB1, ASTN2, ATP5MC1, CA14, CACNB2, CHCHD3, CLEC2L, COL6A1, CRYM, DUSP2, FAM13C, FKBP1B, GPR27, HADH, JUP, KAZN, LGI4, MAPK1, MRM2, NAA38, NAP1L5, NAXE, PIAS1, PLPP7, PRRT1, PXYLP1, SERPINE2, SORBS2, TLN2, TNNT1, UGT8, ZFYVE1, ZNF521

Column: 41537_2024_439_MOESM2_ESM.xlsx-Supplementary_Data_File_S8-Unnamed_507
Genes (25): ADGRG1, APPL1, BAAT, BASP1, CDK5R1, CLASP2, DPP6, EEF1A1, EFEMP1, ERO1A, GRIK2, HRAS, ITPRIPL1, KCP, KDM5D, LGALS3BP, MGAT5B, OLFM1, PDIA3, PHLDB1, RCAN1, RITA1, SUSD6, TNFSF12, WDR73

Column: 41537_2024_439_MOESM2_ESM.xlsx-Supplementary_Data_File_S8-Unnamed_508
Genes (25): ACOT7, ARHGAP39, ATG5, BPNT2, BTK, E2F7, FSCN3, HAS3, JADE3, KDM7A, LITAF, NAP1L2, NDUFA2, NEURL1, ROM1, SERP2, SHROOM2, SNAP91, TIMM29, TMEM235, TPPP3, UQCC3, VIM, ZNF229, ZYG11A

Column: 41537_2024_439_MOESM2_ESM.xlsx-Supplementary_Data_File_S8-Unnamed_509
Genes (28): BLOC1S4, COL13A1, CXCL11, DCPH1, DUSP8, DZIP1, EIF3H, HBG1, KNDC1, LMTK3, LPCAT4, LRCH2, MYDGF, MYO6, NCOR1, NIPA1, PHLDB1, PRR5L, RASD1, SEL1L, SEMA6C, SKIDA1, SLC7A5, SULT1A3, TF, TGFBR1, TLCD5, TSPAN5

Column: 41537_2024_439_MOESM2_ESM.xlsx-Supplementary_Data_File_S8-Unnamed_510
Genes (27): ABLIM3, AK4, AMIGO3, AP3B1, APPBP2, CADM3, CAT, CNRIP1, COL13A1, CX3CL1, EIF3L, ELMOD1, FHDC1, GAMT, LNPK, MED24, MT1M, PERP, SLC7A5, SPINT2, SPRR2G, SPSB4, STAC2, SYK, TNFSF12, VASH2, WFS1

Column: 41537_2024_439_MOESM2_ESM.xlsx-Supplementary_Data_File_S8-Unnamed_511
Genes (31): ATP5MC1, AUNIP, CENPI, CFAP20, CLEC14A, CRMP1, GRAMD2B, HNF1A, HOPX, HSPA12A, HSPA1A, ITGA3, LPL, LRP8, LTN1, MTERF3, NDN, NID1, NSG1, POGK, RPL22, SELENOT, SEMA3B, SERP2, SORBS2, SPART, SPATC1L, TEC, TGM2, YWHAB, ZNF532

Column: 41537_2024_439_MOESM2_ESM.xlsx-Supplementary_Data_File_S8-Unnamed_514
Genes (28): ABHD17A, ADORA1, ANK2, CAVIN2, CELF4, COCH, CORO6, DENND4A, EMC1, FNDC4, GRIA1, HNRNPA1L2, KCTD2, KIF18A, MAGT1, MED18, NAP1L3, PABPC3, PDGFRB, PLPP5, PTK2B, SH3GL2, SLC41A3, SPATC1L, SYNGR3, TINF2, TSR3, VASH2

Column: 41537_2024_439_MOESM2_ESM.xlsx-Supplementary_Data_File_S8-Unnamed_516
Genes (27): ADAM11, AIF1, ALCAM, ATP2B2, BICDL1, CAV1, CD28, CPLANE2, DLGAP3, DPYSL3, DUSP21, GLS2, ID2, KIF26A, KLHL20, MEIS3, MINDY1, NDE1, NONO, PLPP5, PPP2R2B, RPP25, SNPH, TGFBR2, UBE2QL1, UBR1, ZACN

Column: 41537_2024_439_MOESM2_ESM.xlsx-Supplementary_Data_File_S8-Unnamed_517
Genes (32): ABAT, AIDA, BORCS6, CACNB1, CNRIP1, EFNA2, FHL1, GPR37L1, GRIN1, GTF2H1, HDAC11, ID2, LPGAT1, MAPT, MED4, NDUFAF5, NDUFAF8, NOTCH3, OLIG2, OSBP2, PLGRKT, PRPSAP2, RHPN1, SHANK3, SLCO1A2, SOX2, STK3, THEM6, TMEM132C, VASH2, YAE1, ZYX

Column: 41537_2024_439_MOESM2_ESM.xlsx-Supplementary_Data_File_S8-Unnamed_518
Genes (28): ARHGAP23, ARHGEF10L, CAMKK1, CDC7, CORO6, CRLF1, CSTB, DDAH2, DIAPH3, DPYSL3, EIF3D, ESRP2, FES, FSD1, GDAP1, JRK, MAL2, NACAD, NXPE1, PSRC1, RANBP2, RGS11, SERPINB4, SH3BP2, SYTL4, TCEAL5, THEM6, VPS50

Column: 41537_2024_439_MOESM2_ESM.xlsx-Supplementary_Data_File_S8-Unnamed_519
Genes (26): APEX1, ARHGAP39, CCP110, CES4A, CNTN2, DBP, ELN, ERBB3, GPC1, KMT2A, LAMP5, MAPT, MOB3B, PARVA, PDIA2, PLPP4, PRKAA1, RAB40B, RPGR, SASH1, SIAH2, SLC12A5, SST, STAG3, TSPAN15, ZNF709

Column: 41537_2024_439_MOESM2_ESM.xlsx-Supplementary_Data_File_S8-Unnamed_520
Genes (29): APOLD1, CENPM, CMTM4, COL1A2, COL6A2, COL9A2, EPN2, HNRNPCL1, HSPD1, ILF2, KCNN3, KDR, LAT, MCRIP1, MICAL1, PITPNM3, PSD2, RARRES2, RHOV, RICTOR, RMP64, RPL39L, RRAS2, SMOX, SRPK3, TMEM130, TMEM47, TPM3, VSTM2B

Column: 41537_2024_439_MOESM2_ESM.xlsx-Supplementary_Data_File_S8-Unnamed_521
Genes (24): ANK2, ARRDC1, BABAM2, CARTPT, EI24, EIF4A3, GHR, HACD3, KIF14, LAMP1, LLGL1, MCM2, MGAT3, MOCS1, NAP1L2, NYAP1, PAPPA2, PCNX1, PPM1G, RIF1, SLC12A5, SLC5A11, SOCS1, SRGN

Column: 41537_2024_439_MOESM2_ESM.xlsx-Supplementary_Data_File_S8-Unnamed_522
Genes (28): ATOH1, CALR3, CAMK4, CYP4X1, DDR1, DNAAF5, EFNB3, FRZB, GLDC, H2BC12, ITPR1, KCNAB3, LRP4, MAP3K10, MCM7, PADI2, PAQR8, PCNX1, PLPP5, RAC1, RUVBL1, SCN2B, SPRY4, ST3GAL4, STAT3, SYT5, VAV2, ZNF883

Column: 41537_2024_439_MOESM2_ESM.xlsx-Supplementary_Data_File_S8-Unnamed_523
Genes (29): ADGRG1, AMIGO3, BBX, BEND5, CARMIL2, CARTPT, CASKIN1, CAV1, CMTM4, CNRIP1, ENPP5, ERICH3, FBXO25, IMPDH2, LIPE, MYH9, NCAN, PGM5, PKD1, RAB26, RSPO3, SEMA6D, SLC6A8, SMIM45, SPIDR, TMCC2, TMEM63C, TUBA1B, YES1

Column: 41537_2024_439_MOESM2_ESM.xlsx-Supplementary_Data_File_S8-Unnamed_524
Genes (29): ABHD17A, CD40, CFAP20, CSPG5, ETNK2, GPR37L1, HSPA1B, IL1RAP, INIP, KHDC4, LIN7A, LSM14A, MATN3, MRE11, NEURL1, NINL, NSRP1, PARD6G, PCNX4, POMK, RPL10, SHFL, SHROOM2, SLC8A2, SPOCK1, SPTB, SSBP3, TNR, TUBB3

Column: 41537_2024_439_MOESM2_ESM.xlsx-Supplementary_Data_File_S8-Unnamed_525
Genes (33): AP5S1, ARMC8, ATP5IF1, BICDL1, CABP1, CCDC92, CCT3, CD3E, DLG4, EHMT2, EML1, FKBP10, IFI27, KCTD2, KIAA0513, MCAM, MST1R, MXD1, OLFML3, PCNX3, PPP1R3E, PYM1, RBM24, RING1, RPSA, RTN2, SFXN5, SLC25A4, SLCO2B1, SPART, SYNPO, TNFSF12, ZSWIM9

Column: 41537_2024_439_MOESM2_ESM.xlsx-Supplementary_Data_File_S8-Unnamed_526
Genes (30): AIFM3, ARHGEF10L, CAPN5, CASP9, CRIP2, DYRK3, EI24, ELP6, GDPD2, GLIPR2, GPATCH11, IRS4, KCNJ10, KIF3C, LZTS3, MAP3K10, MITF, MYO6, NECAP1, NEURL1, NFATC4, OCLN, OLFM1, PPFIA4, PXDC1, RBM14-RBM4, RTL10, SEC31B, TERF2IP, TYRO3

Column: 41537_2024_439_MOESM2_ESM.xlsx-Supplementary_Data_File_S8-Unnamed_527
Genes (28): AMIGO3, AUNIP, BUD13, C1orf56, CACNB2, CCDC8, CMC4, COBL, CORO6, DUSP5, DUSP8, FN3K, FOXO1, HGS, KIF14, LDHD, MT1F, MTERF3, NICOL1, NR2F1, PLS3, RECQL4, RNF8, SF3A2, SOX9, TANC1, TMEM125, TSPOAP1

Column: 41537_2024_439_MOESM2_ESM.xlsx-Supplementary_Data_File_S8-Unnamed_528
Genes (28): ANKRD40, BORCS6, C1QL1, DSG2, FANCG, FBXL6, FOXP3, GP6, KCNH3, KMT2C, LHFPL6, LIMD2, LYVE1, MARK1, NDN, NDUFAF5, NDUFAF8, NYAP1, OLIG2, P4HA3, PIP5K1B, PPM1A, RASSF2, SLC44A5, TLCD5, TLE2, TMEM151A, WWOX

Column: 41537_2024_439_MOESM2_ESM.xlsx-Supplementary_Data_File_S8-Unnamed_529
Genes (27): ALCAM, ATP5PF, CAPN5, CDK18, DUSP14, DUSP8, EDIL3, EHMT2, FAXDC2, GLRB, HLA-DQB1, HNRNPL, HYPK, IFNAR1, MOB3A, MYH14, NDUFS7, SDS, SKIC8, SLC1A5, SP1, SPR, TMEM254, TRMT6, VSTM2B, WNT7B, ZFP28

Column: 41537_2024_439_MOESM2_ESM.xlsx-Supplementary_Data_File_S8-Unnamed_530
Genes (27): BCAS1, BICRAL, BMPR2, CDH22, CHGA, COL5A2, CORO2B, DOT1L, DXO, EFNA1, GRIA2, HLA-DRB5, HMCES, MAPK11, MCRIP2, MOG, PACSIN3, PCBP2, PHACTR3, PIK3CA, PYM1, REL, RSPH14, TGFB3, TMEFF1, TNS2, ZFP28

Column: 41537_2024_439_MOESM2_ESM.xlsx-Supplementary_Data_File_S8-Unnamed_531
Genes (31): ARHGAP33, BEX5, BLOC1S4, CDC27, CDKL1, CYP27A1, DCLK2, DUSP2, ELF1, FDX2, FMOD, GRK2, KCNJ4, KIAA0513, LAMP5, LARP6, MAOA, MTUS1, NUP58, PIK3R3, PRODH, PTBP3, RASD1, SDHAF3, SLIT2, SOX2, SP140L, SYT13, THY1, TMEM256, UBE2I

Column: 41537_2024_439_MOESM2_ESM.xlsx-Supplementary_Data_File_S8-Unnamed_532
Genes (27): ABLIM2, ARHGEF10L, BORCS6, CACUL1, COX7A1, CREB1, DOCK1, DOK4, EI24, ERICH3, KCNJ11, MFGE8, NAXE, NECAB2, NR2F1, PALM2AKAP2, PRKAA2, PRR16, RASD2, RNF111, RNF157, S100A6, S100A8, SCARB1, SCN3B, SERP2, TLR3

Column: 41537_2024_439_MOESM2_ESM.xlsx-Supplementary_Data_File_S8-Unnamed_533
Genes (24): ABI2, ADCYAP1R1, APBA2, CCL22, CMTR2, CPNE6, DCLK2, DXO, ETS1, FCHO2, IDNK, KLRC2, NAXE, NKRF, PKIA, PRKAA2, PRMT2, SRPRA, STS, TFPT, TMEM204, TOMM70, VXN, ZBTB14

Column: 41537_2024_439_MOESM2_ESM.xlsx-Supplementary_Data_File_S8-Unnamed_534
Genes (30): APOLD1, BAG6, CDK5R2, CRMP1, CX3CL1, CYP4X1, GUF1, H2AC20, JPH3, MGAT3, NICOL1, NNAT, NPR3, NR0B1, PLEKHH1, PRKAA1, RETSAT, RSRP1, SDHAF3, SHTN1, SPART, STS, TBP, TFPT, TGFB3, TMEM200B, TMEM94, USP54, ZNF532, ZSWIM9

Column: 41537_2024_439_MOESM2_ESM.xlsx-Supplementary_Data_File_S8-Unnamed_535
Genes (27): ADORA1, ADPRM, AIFM3, CFL1, CRNN, DOC2A, EPS8, GAD1, HEPACAM, ING2, LAPTM5, MPST, NAF1, NCBP3, NNAT, OSBP2, PCNX3, PGD, PHYHIP, PKD1, PPP2R5A, PTPA, RASL10B, SCN1B, SLC25A15, TNNT1, VSIR

Column: 41537_2024_439_MOESM2_ESM.xlsx-Supplementary_Data_File_S8-Unnamed_536
Genes (29): BEND5, CA14, CDH6, CPLX1, DNAJA1, DYNLL1, FBXO43, JADE1, KCNJ9, LPL, MAPK8, MINDY1, NAA38, NKAIN4, NOMO1, PAXBP1, PPM1G, RAI2, RHOU, RTL5, SEMA4G, SHANK3, SOX18, SPHKAP, SPIDR, SULF1, TMEFF1, TMEM94, USP50

Column: 41537_2024_439_MOESM2_ESM.xlsx-Supplementary_Data_File_S8-Unnamed_537
Genes (28): ACTG1, ADSS2, CEBPD, COL1A1, CXCL16, DISC1, FAM219B, GARIN5A, GREM2, KCNC3, LATS2, LGI3, MAGEH1, MVP, NAXE, NCAN, PPM1H, PTTG1, RING1, ROBO3, SAA1, SCAND3, SERPINF1, SMIM45, SNRNP70, SYDE1, WFS1, ZSWIM5

Column: 41537_2024_439_MOESM2_ESM.xlsx-Supplementary_Data_File_S8-Unnamed_538
Genes (26): ASGR1, ATP5MJ, B4GALNT4, CELF4, CENPH, CNTN2, EIF4A1, FBXO45, FZD1, INTS13, MAP3K10, MCCC2, NDC1, NDUFAF8, PCP4, PDIA6, PNMA8A, PPP4C, RASGRF1, RGS5, RICTOR, RND2, RSPH14, SLC4A3, STAC, USP27X

Column: 41537_2024_439_MOESM2_ESM.xlsx-Supplementary_Data_File_S8-Unnamed_539
Genes (29): ABHD17A, ACSBG1, AHCYL2, BICDL1, BSG, CCNDBP1, CMTM4, COBL, DBN1, FZD9, GSTA1, KANSL1L, KYNU, LDHD, NDUFAF8, NRCAM, NUP155, PEG3, PYM1, RABEP1, RAC3, RASL10B, RND2, SMOC1, SOX3, TMEM94, TRAPPC12, ZBTB14, ZNF462

Column: 41537_2024_439_MOESM2_ESM.xlsx-Supplementary_Data_File_S8-Unnamed_540
Genes (30): ADGRG1, ALCAM, ANGPTL4, APOA1, DECR2, DLC1, DTNA, EDNRA, EI24, FAM234B, FDX2, HSPA4, IFT22, ITGA7, LGI1, MAGI3, MMP15, MYCN, NATD1, NR2F2, OPCML, PARD6G, PPP1R11, PRC1, PRPF39, SNORC, VGF, VIRMA, YAE1, ZFYVE9

Column: 41537_2024_439_MOESM2_ESM.xlsx-Supplementary_Data_File_S8-Unnamed_541
Genes (31): ABCA3, ACAT2, APOH, AUNIP, BLM, CAMKK1, CENPF, CHRM1, ETS2, FBLIM1, GASK1B, GRAMD2B, HLA-DRA, HSP90AA1, MEX3B, MYO5B, NAT14, NELFA, NEXMIF, NUDT16L1, PSMD1, PTBP3, RASSF7, RPSA2, SH2D5, SPTB, TMEM130, TNFSF12, TRAPPC12, UTRN, ZCCHC12

Column: 41537_2024_439_MOESM2_ESM.xlsx-Supplementary_Data_File_S8-Unnamed_542
Genes (29): AHNAK, CMSS1, DPYSL3, ECRG4, EHMT2, EXOC6, FAT4, FGFR2, GLCCI1, GLIPR2, GPATCH11, KLF12, LMTK3, MPP3, NAT14, NCAPH2, NMNAT1, PACSIN3, PNPLA2, PTGR3, RBP4, RHOBTB1, RTL10, SLC9A6, SMAD7, SYNPR, TM6SF1, UBE2N, VWA5B2

Column: 41537_2024_439_MOESM2_ESM.xlsx-Supplementary_Data_File_S8-Unnamed_543
Genes (28): ACKR1, ACKR3, ACTN1, ALDH4A1, AXIN2, CABYR, CAND2, DDR1, EXOC1, GLIPR2, GPATCH11, HSPA8, ICE1, KAT5, KLHL2, MYO1D, PPP2R2B, PRRT1, PRXL2B, PUDP, RGMA, RMP64, RXRB, SNCA, SRSF8, ST8SIA2, TJP1, UQCC3

Column: 41537_2024_439_MOESM2_ESM.xlsx-Supplementary_Data_File_S8-Unnamed_544
Genes (31): ACD, AGTPBP1, AMT, ANK2, APC, CMSS1, CRMP1, CSDC2, CTIF, DDAH2, EXOC6, FAM219A, IL6R, KLF16, KMT5B, LDHD, LEMD1, MGME1, MYOD1, NATD1, PLA2G2A, PPM1G, RESP18, RIPOR2, RPGRIP1, RTKN, SLC8A2, SORL1, TMEM54, TREH, ZZZ3

Column: 41537_2024_439_MOESM2_ESM.xlsx-Supplementary_Data_File_S8-Unnamed_545
Genes (31): ARHGEF1, BGN, C3orf18, CMTM4, COL5A3, COL6A1, ENKD1, FAM171B, FZD2, GRK2, HES1, HSF4, JCAD, KDM5D, LHFPL6, LIMS2, MED6, MT1M, NFATC2, NOTO, PAG1, PDE2A, PKNOX2, PRODH, RBM22, SELENOT, STX1B, TMEM132A, TRIM2, TUBB, USP49
